Paper: PMC9886283 (part 233 of 238)
Gene lists read by software from the paper's tables and supplementary files (Rummagene). Names were converted to human gene symbols, whatever the organism studied; row order is not kept.

Column: Table1.XLSX-target_module_dn_symbol-Unnamed_211
Caption: Click here for additional data file
Genes (2485): A2M AAR2 AATF ABCA3 ABCA5 ABCB4 ABCC10 ABCC4 ABCC8 ABCC9 ABCD1 ABCD3 ABCE1 ABCF1 ABCF3 ABHD10 ABHD14A ABHD18 ABHD2 ABI2 ABR ABRAXAS2 ACAA2 ACACA ACACB ACAN ACAT1 ACAT2 ACBD3 ACD ACKR1 ACKR4 ACLY ACOT9 ACSF2 ACSM3 ACTC1 ACTL6B ACTR3 ACTR8 ADA ADAM30 ADAMTSL3 ADAP2 ADCK2 ADCY3 ADD1 ADGRB1 ADGRB3 ADGRL2 ADGRL3 ADIPOQ ADISSP ADK ADM2 ADO ADSL ADTRP AEBP1 AFAP1 AFG3L2 AFTPH AGO1 AHCTF1 AHCYL1 AHI1 AJAP1 AK2 AKAP10 AKAP3 AKAP7 AKR7A2 AKR7A3 ALCAM ALDH18A1 ALDH1A1 ALDH1B1 ALDH3B1 ALDH7A1 ALDH9A1 ALG3 ALG6 ALOXE3 ALPK1 AMD1 AMDHD2 AMIGO2 AMOT AMPD1 AMT ANAPC10 ANAPC15 ANGEL2 ANGPTL2 ANGPTL4 ANGPTL7 ANKH ANKRD28 ANKRD36 ANO2 ANP32A ANP32B ANXA5 ANXA7 ANXA9 AOPEP AP1G2 AP2M1 AP2S1 AP3B1 AP3B2 AP4E1 APAF1 APBA2 APEX1 APH1A APOBEC2 APOBEC3G APOBR APOL2 APRT AQR AR ARAF ARF1 ARF4 ARF5 ARFIP2 ARHGAP1 ARHGAP10 ARHGAP22 ARHGAP44 ARHGAP45 ARHGDIB ARHGEF16 ARID3B ARL2 ARL5A ARL6IP1 ARL6IP4 ARL6IP5 ARMC1 ARMC6 ARMC7 ARMCX1 ARMCX2 ARNT2 ARPC1B ARPC3 ARPP19 ASCC3 ASIC1 ASNSD1 ASTN2 ATAD3A ATF5 ATF6 ATG101 ATG3 ATN1 ATOSB ATOX1 ATP13A1 ATP13A3 ATP1B1 ATP1B3 ATP2C1 ATP5F1A ATP5F1C ATP5F1D ATP5F1E ATP5IF1 ATP5MC1 ATP5MC3 ATP5ME ATP5MF ATP5MG ATP5PO ATP6V0B ATP6V0E1 ATP6V1B2 ATP6V1C1 ATP6V1G1 ATP8A1 ATRNL1 AURKA AURKAIP1 B2M B3GALT4 B3GAT3 B3GNT3 B4GALNT1 BABAM1 BAG3 BAG5 BAK1 BANP BATF3 BAZ1A BBIP1 BBLN BBS9 BCAN BCCIP BCL11B BCL2L10 BCL2L11 BCL7C BCL9 BDH1 BDH2 BEAN1 BEX1 BICC1 BID BIRC2 BIRC5 BLMH BLNK BLVRA BMI1 BNC1 BOLA1 BOP1 BPHL BRAF BRCA2 BRCC3 BRD3 BRD3OS BRD8 BRD9 BRINP2 BRPF1 BRSK2 BRWD1 BST2 BTBD1 BTN3A2 BUB3 BUD23 BUD31 BZW1 C12orf43 C19orf53 C1GALT1C1 C1QL1 C1S C1orf216 C1orf50 C2CD3 C2CD5 C3 C3orf18 C3orf52 C7 CA14 CA4 CA5B CA8 CA9 CABYR CACFD1 CACNA1A CACNA1D CACNA1H CACNA1I CACNB1 CACNB4 CACNG3 CACYBP CADM4 CALCOCO2 CALCRL CALU CALY CAMK1G CAMKK2 CAMKMT CAMSAP1 CAMSAP2 CAP1 CAPN11 CAPN5 CAPZA1 CARD8 CARTPT CASD1 CASP10 CASP3 CASP4 CASS4 CAST CBLC CBLN1 CBR3 CBX1 CBY1 CCDC15 CCDC177 CCDC186 CCDC25 CCDC57 CCDC59 CCDC6 CCDC86 CCL11 CCL16 CCL20 CCN1 CCNB1 CCNB2 CCNC CCND1 CCND3 CCNE1 CCNE2 CCNI CCNO CCR4 CCSER2 CCT3 CCT5 CCT6A CCT7 CCT8 CD151 CD164 CD19 CD1A CD1C CD247 CD28 CD40 CD44 CD81 CD84 CD86 CD9 CD99 CDC123 CDC20 CDC23 CDC25A CDC25B CDC25C CDC27 CDC42EP2 CDC42EP3 CDC7 CDC73 CDCA3 CDCA4 CDCA8 CDCP1 CDH13 CDH2 CDH20 CDH22 CDH9 CDIP1 CDIPT CDK1 CDK12 CDK16 CDK17 CDK19 CDK20 CDKL1 CDKN3 CDR2 CDS2 CDT1 CEACAM6 CEBPD CEBPZ CELSR1 CEMIP2 CENPC CENPM CENPN CENPU CEP104 CEP170 CEP290 CEP295 CEP57 CEP68 CEP76 CEP97 CERS4 CETN2 CFAP46 CFH CGRRF1 CHAC1 CHAF1A CHD1 CHD4 CHD5 CHEK2 CHERP CHGA CHI3L1 CHKA CHKB CHM CHMP4A CHMP7 CHP1 CHPT1 CHRDL1 CHST8 CHTOP CKAP5 CKB CKLF CKS2 CLCC1 CLCN5 CLDN10 CLEC1A CLIC1 CLIC3 CLINT1 CLIP1 CLIP2 CLK4 CLMN CLTB CLTC CLTCL1 CLUL1 CMA1 CMKLR1 CMTM6 CNDP2 CNIH1 CNKSR1 CNKSR2 CNN3 CNOT7 COA1 COA7 COASY COCH COG2 COG4 COG5 COIL COL16A1 COL4A1 COL4A4 COL4A5 COL5A1 COL5A2 COL6A3 COL8A2 COLEC12 COLGALT1 COMMD4 COPB2 COPS5 COPS7B COPZ1 COTL1 COX11 COX16 COX17 COX5A COX5B COX6B1 COX7A1 COX7C COX8A CP CPLX2 CPNE3 CPQ CPSF6 CRABP1 CRAT CREB3 CREB3L1 CRH CRIPT CRISPLD2 CRK CRKL CROT CRTAP CRTC1 CRTC3 CRYAB CSE1L CSF3R CSGALNACT1 CSK CSNK1A1 CSNK1G1 CSPG4 CSPG5 CSRNP2 CSRNP3 CST3 CTC1 CTDNEP1 CTIF CTNND1 CTPS1 CTPS2 CTR9 CTSB CTSG CUEDC2 CUL1 CUL4B CUL9 CUX1 CWF19L1 CXCL1 CXCL10 CXCR6 CYBC1 CYP11A1 CYP20A1 CYP2C9 CYP7A1 CYREN DAG1 DAGLA DAP DAPP1 DBF4B DBP DBR1 DBT DCAF1 DCLK2 DCLRE1A DCLRE1B DCLRE1C DCP2 DCTPP1 DCX DDHD2 DDR1 DDX10 DDX11 DDX24 DDX25 DDX31 DDX39A DDX49 DDX5 DEK DELE1 DENND1C DENND5A DENND5B DENND6B DENR DERA DERL2 DGCR8 DGKG DHCR7 DHFR DHRS1 DHRS11 DHX15 DHX40 DICER1 DIPK1A DIPK2B DKK3 DLD DLG2 DLG3 DLGAP5 DLL3 DMTN DNAH17 DNAH6 DNAJA2 DNAJB1 DNAJB12 DNAJB5 DNAJC17 DNAJC4 DNAJC9 DNASE1 DNASE1L3 DNASE2 DNMBP DNMT3B DOC2A DOCK3 DOCK6 DOLK DPF2 DPH5 DPM1 DPM3 DPP4 DPYD DPYSL2 DR1 DRAP1 DRC11 DRC3 DSN1 DTL DTWD1 DTX3 DUSP14 DYNC1H1 DYNC1I2 DYNC1LI2 DYNC2I1 DYNLL1 DYNLRB1 DYNLT3 DYRK1A DYRK1B DYRK2 DYRK4 DYSF DZIP3 E2F4 EBLN2 EBP ECH1 ECHS1 ECI1 ECI2 ECM2 ECPAS ECSIT EDF1 EDNRB EED EEF1A1 EEF1A2 EEF1B2 EEF1D EEIG1 EFCAB11 EFCAB14 EFCC1 EFHD2 EFL1 EFNB2 EFS EHBP1 EHD1 EHD2 EHHADH EHMT2 EI24 EIF2S2 EIF3B EIF3D EIF3F EIF3G EIF3M EIF4A1 EIF4A3 EIF4B EIF4EBP1 EIF5 EIF5A2 EIF5B ELAPOR1 ELK1 ELOA ELOVL5 ELOVL6 ELP4 EMC1 EMC6 EMC7 EML1 EML4 EMP1 EMP2 EN1 ENDOD1 ENDOG ENGASE ENO2 ENTREP2 EPB41L2 EPB41L4A EPB41L5 EPHA2 EPHA5 EPN3 EPS15L1 ERAL1 ERBB4 ERC1 ERCC5 ERCC8 ERF ERG28 ERLIN2 ERMAP ERN1 ERP29 ESM1 ESRRG ETFA ETFB ETNK1 ETV3 ETV7 EVC EXD2 EXO1 EXOSC2 EXOSC8 EXOSC9 EXPH5 EXT1 EXT2 EYA3 EZH2 F10 FA2H FABP4 FABP5 FABP6 FADD FAF1 FAH FAHD2A FAM117A FAM168B FAM20B FAM216A FAM32A FAM50A FAM53B FAM53C FANCA FASTKD5 FAT2 FBLN1 FBN2 FBXL2 FBXO21 FBXO28 FBXO42 FBXO9 FBXW11 FCGR2B FDPS FEN1 FEZF2 FGD6 FGF14 FGF2 FGF7 FGFR2 FGGY FHIT FHOD3 FIBP FICD FIG4 FILIP1L FKBP11 FKBP2 FKBP4 FKBP9 FKBPL FLOT2 FLT1 FMO3 FMOD FN1 FNBP1 FNBP1L FOSL1 FOXD2 FOXF1 FOXJ3 FOXM1 FOXN1 FOXO3 FOXO4 FOXP3 FPGT FPR3 FRS2 FSCN1 FSTL1 FURIN FUS FUT1 FUT2 FXR1 FXR2 FXYD7 G3BP1 GAB1 GABBR1 GABRA5 GABRB3 GABRG3 GADD45A GADD45GIP1 GAGE1 GAL3ST4 GALE GALK2 GALNS GALNT1 GAPVD1 GAS2 GASK1B GATD3 GCA GCC1 GCDH GCH1 GCK GCKR GCLM GDAP1 GDAP1L1 GDE1 GDF10 GDF15 GEMIN4 GFI1 GFUS GGCT GGNBP2 GGT1 GHITM GID8 GIMAP5 GINS2 GINS4 GIPC1 GJA1 GJC1 GLB1 GLOD4 GLRX2 GLRX3 GLRX5 GLUL GMFB GMIP GMPPA GNA11 GNA13 GNAS GNG13 GNL3 GNRH1 GOLGA7 GOLGB1 GOLPH3 GOLT1B GPAA1 GPALPP1 GPC1 GPHN GPI GPN3 GPR132 GPR135 GPR153 GPR171 GPR183 GPR85 GPSM2 GPX1 GRAP GRB2 GREB1L GRIA4 GRIK4 GRIN1 GRIN2C GRN GRSF1 GSAP GSK3B GSPT1 GSS GSTO1 GSTP1 GTF2A2 GTF2H4 GTF2H5 GTF3C3 GTPBP4 GUCY1B1 GUK1 GYPC GYS1 GZMM H2AZ1 H2BC21 H2BC5 HAAO HACD1 HARS2 HAT1 HAUS4 HBP1 HDAC1 HDAC2 HDAC9 HDGF HEATR1 HEATR3 HEBP1 HEG1 HELLS HERC2 HERC5 HES2 HGSNAT HIF1A HIF3A HINFP HIVEP2 HK1 HLA-DPA1 HLA-DQB2 HMG20B HMGB1 HMGB3 HMGCS1 HMGN1 HMGN4 HNMT HNRNPA1 HNRNPAB HNRNPC HNRNPD HNRNPU HOXA2 HOXA4 HOXD10 HPGDS HPR HPS1 HPSE2 HR HRH3 HS3ST1 HSBP1 HSD17B10 HSD17B11 HSD17B7 HSF1 HSF2 HSF4 HSP90AA1 HSP90B1 HSPA6 HSPA8 HSPB1 HSPB7 HSPBP1 HTATSF1 HTN3 HTR1E HTR2A HYI IARS1 IARS2 IDO1 IDS IDUA IFITM3 IFNAR1 IFNGR2 IFT140 IFT52 IGF2R IGHMBP2 IKZF2 IKZF5 IL10RA IL17RA IL17RC IL20RA IL36R IL3RA IL4R IL7 ILKAP IMP3 IMPA1 IMPA2 IMPACT IMPDH2 ING1 INPP5E INPP5J INPP5K INTS13 INTS5 IP6K2 IPO5 IPO9 IQCB1 IQGAP1 IQSEC1 IQSEC2 IRAK4 IRF3 IRS1 ISG20L2 ISOC2 ITGA2 ITGA3 ITGB5 ITM2C ITPA ITPR1 ITPR3 ITSN1 JADE1 JAM2 JAM3 JCAD JMJD1C JMJD4 JPT1 KANK2 KANK3 KANSL1L KANSL2 KARS1 KAT7 KATNIP KCNC1 KCND1 KCNH6 KCNJ2 KCNJ9 KCNK3 KCNMA1 KCNMB1 KCNMB4 KCNN4 KCNS3 KCTD14 KCTD17 KDELR2 KDELR3 KDM2A KDM5C KDM7A KHDRBS3 KIAA0319 KIDINS220 KIF15 KIF18B KIF20A KIF20B KIF2A KIF2C KIF3C KIF4A KIF5C KL KLF10 KLF12 KLHL20 KLHL24 KLHL25 KLK1 KMT2B KNL1 KPNA2 KPNA5 KPNB1 KREMEN2 KRIT1 KRR1 KRT1 KRT10 KRT16 KRT19 KRT32 KRT7 KRT75 KRT9 KTN1 LAIR1 LAMA2 LAMA4 LAMB1 LAMC1 LAMTOR2 LANCL2 LAP3 LAPTM4A LASP1 LBR LCP1 LDB3 LDHB LETM1 LETMD1 LHCGR LIAS LIF LILRB2 LIMD2 LIMS1 LIN7C LMBRD1 LMF1 LMNB1 LMNB2 LMO4 LMO7 LPAR3 LPCAT1 LPGAT1 LPP LRBA LRP10 LRRC1 LRRC14 LRRC2 LRRC23 LRRC59 LRRK1 LRRTM4 LSAMP LSM3 LSM4 LSM5 LSM7 LSM8 LTBP3 LTBR LUC7L2 LUM LY6E LY6H LYL1 LYN LYPD3 LYRM4 MACROH2A1 MADCAM1 MAG MAP1A MAP1LC3B MAP1S MAP2 MAP2K3 MAP3K1 MAP3K11 MAP3K13 MAP3K4 MAP3K9 MAP4 MAP4K1 MAP4K2 MAPK10 MAPK11 MAPK6 MAPK7 MAPKAPK2 MAPKBP1 MAPRE2 MAPRE3 MAPT MARCKS MARCKSL1 MAST1 MAT2B MATN2 MATR3 MAX MB MBD2 MBTD1 MBTPS2 MCAM MCCC2 MCM5 MCM6 MCMBP MCPH1 MDH1 ME2 ME3 MED20 MED24 MED25 MED28 MED6 MEGF6 MEGF9 MEIS2 MELK MEN1 MEOX2 MEPCE MEST METTL1 METTL13 METTL17 MFNG MFSD1 MGAT1 MGAT4B MGST2 MGST3 MID1 MIF MILR1 MKI67 MKNK1 MLEC MLXIP MMP12 MMP17 MMP19 MMP24 MMRN2 MNX1 MOCS2 MOG MORC4 MORF4L2 MPC2 MPG MPRIP MPZL1 MPZL2 MRAS MRFAP1L1 MRGBP MROH7 MRPL11 MRPL12 MRPL15 MRPL16 MRPL19 MRPL20 MRPL22 MRPL24 MRPL3 MRPL33 MRPL34 MRPL35 MRPL39 MRPL46 MRPL48 MRPL57 MRPL58 MRPS11 MRPS12 MRPS16 MRPS18A MRPS2 MRPS27 MRPS33 MRPS34 MRPS35 MRPS7 MRS2 MS4A4A MSH2 MSL2 MSMO1 MSRA MTCH2 MTCL2 MTHFD1 MTHFD2 MTM1 MTRR MUS81 MXD3 MXRA5 MYBL2 MYBPC1 MYBPH MYC MYCBP MYCT1 MYF5 MYG1 MYL12B MYO10 MYO1C MYOZ1 N4BP2L1 N4BP2L2 NAA10 NAAA NAALAD2 NABP2 NACA NADSYN1 NAGA NALF2 NAP1L1 NARF NAV2 NBEA NBN NCAPD3 NCAPG2 NCAPH NCDN NCOA2 NCOA4 NDC1 NDNF NDST3 NDUFA9 NDUFAF3 NDUFB1 NDUFB8 NDUFC1 NDUFS1 NDUFS6 NDUFS8 NECAB2 NECAB3 NEFH NEK2 NEK7 NELFE NEURL1 NEUROD6 NF2 NFKB1 NFKB2 NFKBIB NFKBIL1 NFU1 NGDN NHERF2 NHLH2 NHP2 NIBAN1 NIN NIT2 NKX2-2 NLRP1 NLRP2 NME4 NMRK1 NNT NOP16 NOP53 NOP56 NOSIP NOTCH2 NOTCH4 NPC2 NPHP4 NPL NPLOC4 NPM1 NPY NQO1 NR2F2 NR2F6 NR5A2 NRCAM NRDC NREP NRIP1 NRIP2 NRP1 NSA2 NSD2 NSD3 NSFL1C NSG1 NSMCE4A NSMF NSUN3 NT5DC3 NTAN1 NTHL1 NTRK2 NUCKS1 NUDC NUDT1 NUDT6 NUP133 NUP153 NUP155 NUP160 NUP188 NUP205 NUP37 NUP62CL NUP85 NUP93 NUSAP1 NVL NXF1 NXN NXPH4 NXT2 OAS2 OAZ2 OBI1 OCA2 ODR4 OGDHL OGN OIP5 OLA1 OLFML3 OMD OR12D3 ORMDL2 OS9 OSBPL10 OSBPL3 OSBPL8 OSGIN2 OSTF1 OXA1L OXSM OXSR1 P2RX4 P2RX5 P2RX7 P3H2 P3H3 P4HA1 PA2G4 PACC1 PAFAH1B3 PAFAH2 PAICS PAK2 PALM PALMD PALS1 PAN2 PAPOLA PAPPA PARL PARP1 PARP2 PARP4 PARP8 PASK PATJ PAX3 PAX6 PAX8 PAXIP1 PBK PCBD1 PCBP1 PCBP2 PCBP4 PCCB PCDH12 PCDH9 PCDHB12 PCGF1 PCGF2 PCID2 PCM1 PCMT1 PCOLCE PCSK1 PCYOX1L PCYT1A PCYT2 PDCD1LG2 PDCD5 PDE4A PDE4DIP PDE5A PDE6B PDE8B PDGFA PDGFRB PDHA1 PDHX PDIA6 PDK3 PDS5A PDS5B PDSS1 PDSS2 PDXDC1 PDYN PDZD7 PDZD8 PEBP1 PELI1 PEMT PEX1 PFAS PFDN1 PGAP3 PGAP4 PGD PGK1 PGM1 PGM5 PGPEP1 PGRMC1 PHF1 PHF20L1 PHF21A PHGDH PHKB PHKG1 PHLDA2 PHLPP2 PIAS2 PIAS4 PIGB PIGR PIGV PIK3C2A PIK3R3 PIK3R4 PILRA PIM1 PIP4K2B PIP4K2C PITX1 PJA2 PKIA PKM PKMYT1 PKNOX1 PLA1A PLA2G2A PLA2G4A PLA2R1 PLAA PLAAT1 PLAC8 PLCG1 PLEC PLEKHA2 PLEKHA5 PLEKHB2 PLEKHG3 PLEKHH3 PLEKHM1 PLIN3 PLK2 PLN PLOD1 PLPP2 PLSCR3 PLVAP PLXNA1 PLXNB2 PLXNC1 PLXND1 PMF1 PML PMM2 PMP2 PMPCB PNISR PNMA2 PNOC PNP PNPLA2 PNPLA6 PNPO PNRC1 PODXL POLA1 POLD1 POLD2 POLDIP2 POLE POLE2 POLG2 POLR2A POLR2D POLR2H POLR2I POLR2L POLR3B POLR3D POLR3E POLRMT POMGNT1 POMP POP4 POP5 POP7 PPA2 PPARD PPIA PPIC PPIE PPIF PPIL2 PPIP5K2 PPM1A PPM1H PPP1CA PPP1CC PPP1R12B PPP1R13B PPP1R15A PPP1R16B PPP1R26 PPP2CA PPP2CB PPP2R1A PPP2R2A PPP2R5C PPP2R5E PPT2 PRAF2 PRCC PRCP PRDM10 PRDM2 PRDX1 PRDX2 PRDX4 PREB PRELID3A PRG4 PRKAG1 PRKAG2 PRKAR1A PRKCSH PRKCZ PRKG1 PRKN PRKRA PRLR PRMT1 PRMT2 PRMT7 PRNP PRODH PROS1 PRPF4 PRPF40A PRR5L PRR7 PRRC1 PRRG1 PRRX1 PRSS16 PRUNE2 PRX PSIP1 PSKH1 PSMA3 PSMA4 PSMB5 PSMB7 PSMB8 PSMC1 PSMC3 PSMD1 PSMD10 PSMD14 PSMD6 PSME1 PSME2 PSMG1 PSRC1 PTBP1 PTER PTGDS PTGES3 PTGIS PTGS1 PTK2 PTK2B PTMA PTMS PTOV1 PTP4A3 PTPN1 PTPN11 PTPN21 PTPN22 PTPN4 PTPN6 PTPRB PTPRC PTPRCAP PTPRM PTPRN PTPRO PTPRZ1 PTTG1 PTTG1IP PTX3 PUM1 PURA PUS7 PUS7L PXDN PXMP2 PXN PYCARD PYCR1 PYGL PYROXD1 QDPR QRSL1 QTRT1 R3HCC1 R3HCC1L RAB11B RAB11FIP1 RAB11FIP2 RAB1A RAB3A RAB5A RAB5B RAB5C RAB5IF RAB6B RAB7A RABAC1 RABGAP1 RAD51AP1 RAD51B RAE1 RAF1 RALY RAN RANBP10 RAP1GAP2 RAPGEFL1 RARB RARRES1 RARS1 RASGRP3 RASL11B RASL12 RASSF7 RBBP7 RBBP8 RBFA RBFOX1 RBKS RBL1 RBM12B RBM14 RBM23 RBM34 RBM39 RBM47 RBMX RBP1 RCBTB1 RCC1L RCHY1 RCN3 RCOR1 RECQL REEP2 RELN REM1 RETREG3 REV3L RFC2 RFC3 RFC4 RFC5 RFK RFTN1 RFX3 RFX5 RGCC RGL1 RGP1 RGS1 RGS13 RGS14 RHEB RHOA RHOB RIC8B RIMS2 RIMS3 RNASE6 RNASET2 RND2 RNF10 RNF103 RNF11 RNF2 RNF39 RNF41 RNF44 RNGTT RNH1 RNMT RNPEP ROCK2 ROR2 RPA1 RPA3 RPA4 RPIA RPL11 RPL12 RPL14 RPL15 RPL17 RPL18 RPL23A RPL27A RPL28 RPL3 RPL32 RPL35 RPL35A RPL36 RPL36AL RPL37 RPL37A RPL4 RPL5 RPL7 RPL7A RPLP0 RPN1 RPP30 RPP38 RPP40 RPS12 RPS13 RPS16 RPS2 RPS20 RPS23 RPS24 RPS25 RPS27L RPS29 RPS3 RPS3A RPS4X RPS4Y1 RPS6 RPS6KA1 RPS7 RRAGA RRAGD RRP12 RRP1B RSAD1 RSAD2 RSL1D1 RSRC1 RSRC2 RTCB RTL8C RTN4 RTP4 RUFY1 RUNDC3B RUSF1 RUVBL1 RUVBL2 RWDD1 RWDD2B RYR1 S100A10 S100A11 S100A4 S100A5 S100PBP SAC3D1 SACS SAE1 SAMD4B SART1 SASH3 SAT1 SBSPON SCAMP2 SCAND1 SCD SCG5 SCGB1D2 SCMH1 SCN8A SCNM1 SCNN1D SCRN3 SCYL2 SDHB SDHC SEC11A SEC13 SEC14L5 SEC23IP SEC24A SEC61A1 SECISBP2L SEH1L SEL1L SELE SELENOP SELENOW SEMA4D SEMA4G SEMA6C SENP3 SERINC3 SERPINE2 SERPING1 SERPINH1 SERPINI1 SETD5 SEZ6L SF1 SF3A1 SF3A2 SF3A3 SF3B1 SFMBT1 SGPP1 SH2B1 SH2B2 SH2D1A SH2D3A SH3BGR SH3BGRL3 SH3BP4 SH3GL2 SHANK2 SHB SHC1 SHCBP1 SHLD2 SHOC2 SIDT1 SIGLEC1 SIGLEC7 SIRPA SIRT4 SIRT5 SIRT6 SIRT7 SIT1 SIVA1 SKA1 SKP1 SLAMF1 SLAMF8 SLC15A1 SLC17A6 SLC1A1 SLC24A2 SLC25A11 SLC25A22 SLC25A3 SLC25A38 SLC27A6 SLC2A1 SLC2A10 SLC2A11 SLC2A4RG SLC2A8 SLC30A9 SLC35D1 SLC35F2 SLC36A1 SLC3A2 SLC47A1 SLC4A7 SLC52A2 SLC6A12 SLC6A16 SLC6A8 SLC7A1 SLC7A5 SLC9A1 SLC9A2 SLCO1A2 SMAD2 SMAD9 SMC2 SMC4 SMG6 SMOX SMPD2 SNAI2 SNAPC3 SNCAIP SNCG SNF8 SNRNP25 SNRPA SNRPB2 SNRPC SNRPD3 SNRPE SNRPF SNRPG SNW1 SNX16 SNX6 SNX7 SOCS7 SORBS1 SORBS2 SOS1 SOX10 SOX13 SOX17 SOX18 SOX21 SOX3 SOX9 SP1 SP4 SPAG16 SPARC SPARCL1 SPAST SPATA7 SPC25 SPDL1 SPINT1 SPOCK3 SPP1 SPR SPRED2 SPTBN1 SPTBN4 SQOR SRBD1 SRGAP2 SRGAP3 SRGN SRM SRPK3 SRPRB SRPX2 SRRD SRSF3 SRSF4 SSR4 SSX7 ST3GAL1 STAG2 STARD5 STAT2 STAT5B STEAP1B STEAP4 STEEP1 STIL STIMATE STK25 STMN3 STOML1 STOML2 STON1 STT3A STUB1 STX11 STXBP2 STYK1 SUB1 SUOX SUPT16H SUPT3H SUPV3L1 SURF2 SUSD6 SWAP70 SYDE1 SYNCRIP SYNDIG1 SYNGR1 SYNGR3 SYP SYT17 TAB2 TACC3 TAF10 TAF1A TAF1B TAF1C TAF1D TAF5 TAF6 TAF9 TAF9B TAGLN3 TALDO1 TAPBPL TARS1 TARS2 TAS2R16 TAX1BP1 TAX1BP3 TBC1D15 TBC1D17 TBC1D2 TBC1D22A TBC1D30 TBC1D4 TBC1D5 TBCA TBK1 TBPL1 TBR1 TBX1 TBX3 TBX6 TCF15 TCF25 TCF7L1 TCIRG1 TCL1A TCN1 TCP1 TCTN3 TDP1 TECR TEF TEKT2 TENT4A TEP1 TES TESK1 TET3 TEX10 TFAP2A TFB2M TFCP2 TFDP1 TFF3 TFG TFPI TFPI2 TFR2 TGFB3 TGFBR1 TGM3 TGS1 THAP11 THAP3 THAP4 THBS3 THBS4 THG1L THOC5 THOC7 THRAP3 THTPA THUMPD1 THYN1 TIA1 TIE1 TIMCC TIMM10 TIMM13 TIMM17A TIMM8B TIMM9 TIMP1 TIPARP TIPIN TJAP1 TLCD3A TLE1 TLK2 TM9SF2 TM9SF3 TMCO1 TMED10 TMEM106C TMEM109 TMEM115 TMEM127 TMEM144 TMEM158 TMEM168 TMEM184B TMEM222 TMEM223 TMEM243 TMEM248 TMEM33 TMEM51 TMEM63A TMEM80 TMEM9B TMLHE TMOD3 TMPO TMSB10 TMT1A TMX1 TMX4 TNFRSF10B TNFRSF10D TNFRSF11A TNFRSF14 TNFRSF21 TNFRSF25 TNFSF13 TNIP1 TNK2 TNNI2 TNNI3 TNNI3K TNPO1 TNS4 TOM1L1 TOMM34 TOMM40 TOP2A TOR1A TOX TOX4 TP73 TPD52L2 TPI1 TPRKB TPSAB1 TPT1 TPX2 TRA2B TRABD TRAF3IP3 TRAM2 TRANK1 TRAP1 TRAPPC10 TRAPPC2L TRAPPC3 TRAPPC4 TRAPPC8 TREM2 TRIB3 TRIM13 TRIM14 TRIM15 TRIM21 TRIM22 TRIM23 TRIM24 TRIM32 TRIM37 TRIM38 TRIM45 TRIM62 TRIP12 TRIP13 TRIT1 TRMT11 TRMT13 TRMT2B TRMT61A TRPC6 TRPV2 TRPV4 TSC22D2 TSEN34 TSG101 TSGA10 TSKS TSKU TSLIG2 TSNAX TSPAN14 TSPAN3 TSPAN6 TSPAN7 TSPYL2 TST TTC13 TTC22 TTC27 TTC39A TTC4 TTLL7 TTYH1 TUBA1A TUBB TUBB4B TUBG2 TUSC3 TUT4 TWF2 TXN TXNDC9 TXNRD3 TYMS TYROBP U2AF1 U2AF2 U2SURP UAP1 UBAC1 UBE2C UBE2D4 UBE2G2 UBE2L6 UBE2M UBE2N UBE2O UBE2V2 UBE2Z UBE3B UBE3C UBE4A UBL3 UBP1 UBXN1 UBXN4 UCHL5 UCK2 UCKL1 UCP3 UFD1 UGP2 UIMC1 ULK2 UNC13B UNC50 UNC5C UNG UQCR10 UQCRC2 UQCRFS1 UQCRQ USF2 USP1 USP27X USP34 USP46 USP49 USP7 USP8 UTP11 VAMP8 VAPA VAV2 VBP1 VCL VCP VEGFA VEGFB VEZF1 VGLL4 VIM VIPAS39 VIPR1 VKORC1 VNN1 VOPP1 VPS13B VPS26A VPS28 VPS37B VPS45 VPS53 VPS9D1 VSIG4 VTI1B WAC WARS2 WASHC4 WASHC5 WBP11 WDCP WDHD1 WDR1 WDR12 WDR18 WDR3 WDR6 WDR82 WEE1 WNT6 WSB1 WSB2 WWP1 WWTR1 XBP1 XCL1 XDH XPO1 XPOT XYLT1 XYLT2 YEATS4 YIF1A YJU2 YPEL5 YTHDC2 YTHDF2 YWHAH YWHAZ YY1 ZAP70 ZBED2 ZBTB22 ZBTB33 ZC3H7B ZDHHC11 ZDHHC6 ZER1 ZFP2 ZFP64 ZFP69B ZFPM2 ZFR2 ZFYVE21 ZHX3 ZKSCAN8 ZMIZ2 ZMPSTE24 ZNF10 ZNF112 ZNF117 ZNF143 ZNF146 ZNF154 ZNF180 ZNF207 ZNF215 ZNF225 ZNF239 ZNF253 ZNF254 ZNF264 ZNF273 ZNF277 ZNF280D ZNF304 ZNF324 ZNF33B ZNF354A ZNF394 ZNF428 ZNF442 ZNF444 ZNF451 ZNF460 ZNF467 ZNF484 ZNF500 ZNF536 ZNF593 ZNF646 ZNF654 ZNF671 ZNF672 ZNF675 ZNF688 ZNF711 ZNF75D ZSCAN18 ZSWIM1 ZWINT ZXDC
